Paper: PMC10940785
Gene lists read by software from the paper's tables and supplementary files (Rummagene). Names were converted to human gene symbols, whatever the organism studied; row order is not kept.

Column: main.nxml-Table_2-Gene_variant
Genes (9): SDHD, PMS2, BAP1, EXT2, VHL, MET, MITF, FH, LZTR1

Column: mmc2.xlsx-Table_S1-Supplementary_Table_1_-_List_of_known_renal_cell_carcinoma_RCC_risk_genes
Genes (10): PTEN, BAP1, MET, VHL, CDC73, TSC2, FH, MITF, TSC1, FLCN

Column: mmc2.xlsx-Table_S3-Supplementary_Table_3_-_List_of_143_cancer_predisposing_genes_tested_in_the_gene-burden_analysis
Genes (143): PRF1, EPCAM, STAT3, NF2, EGFR, HFE, CEBPA, CYLD, XPA, ERCC2, KRAS, MEN1, BMPR1A, TP53, CHEK2, MAX, BRCA2, MAP2K2, MLH1, MTAP, TSC2, RAD51D, FANCG, LZTR1, CDKN1C, NTHL1, HRAS, MSH6, RFWD3, CDC73, FANCL, PTPN11, NRAS, BRIP1, SLX4, PTCH2, TERT, DDB2, SDHB, ETV6, SRP72, WRN, RET, AIP, MSH2, STK11, TSHR, RAD51C, CDH1, FH, WT1, POT1, BAP1, RECQL4, DKC1, MPL, DICER1, SETBP1, NBN, SUFU, DDX41, SDHD, FANCF, PTEN, TRIM37, RUNX1, TSC1, ACD, FLCN, UROD, FANCM, XPC, PDGFRA, SLC25A13, SBDS, ERCC4, KIT, POLE, FANCE, MUTYH, HNF1A, PTCH1, PRKAR1A, AXIN2, ALK, SMARCE1, CDKN2B, FANCC, XRCC3, CBL, SH2D1A, POLD1, MET, ERCC3, RHBDF2, SDHC, PHOX2B, SMAD4, CDKN2A, FANCD2, VHL, SOS1, TINF2, BLM, GATA2, SPRTN, TGFBR1, FANCA, BARD1, BUB1B, PMS2, EXT1, SMARCA4, CDKN1B, ERCC5, BRAF, FAH, EXT2, GPC3, ERCC1, RAF1, HMBS, PALB2, ATR, ATM, NHP2, FANCI, BRCA1, DIS3L2, SMARCB1, SDHA, MITF, RB1, RECQL, MAP2K1, RTEL1, POLH, SDHAF2, CDK4, NF1, ABCB11, APC, TMEM127

Column: mmc2.xlsx-Table_S4-Supplementary_Table_4_-_List_of_genes_in_DNA_Damage_Repair_DDR_pathways
Genes (48): GEN1, ERCC5, ERCC3, MUTYH, BRCA1, RAD51C, RECQL4, POLD1, FANCE, BRCA2, PMS2, MRE11, XPC, CHEK2, FANCM, RAD54L, XRCC3, NTHL1, RAD51B, FANCA, MSH2, FANCG, RAD51, ERCC4, FANCF, ERCC2, BLM, POLE, FANCI, WRN, XPA, SLX4, POLH, PALB2, BARD1, ATM, DDB2, UBE2T, NBN, FANCB, MSH6, ERCC1, ATR, FANCL, FANCD2, FANCC, BRIP1, MLH1

Column: mmc2.xlsx-Table_S5-Supplementary_Table_5_-_Identified_rare_germline_pathogenic_variants_in_143_CPGs_in_clear_cell_RCC_patients
Genes (52): ERCC1, LZTR1, FANCL, PTCH1, BLM, MUTYH, RAD51C, FANCI, XPC, BUB1B, TINF2, FH, PTCH2, NTHL1, FLCN, ERCC2, XPA, DDX41, RTEL1, ATM, BARD1, RUNX1, SBDS, MPL, MITF, SDHD, RECQL4, MLH1, VHL, HMBS, PRF1, PALB2, BRIP1, PMS2, FANCD2, ATR, TSHR, HFE, MAP2K2, BAP1, ERCC3, RFWD3, BRCA1, CHEK2, FAH, BRCA2, FANCF, WRN, EPCAM, FANCA, FANCC, FANCM

Column: mmc2.xlsx-Table_S6-Supplementary_Table_6_-_Identified_rare_germline_pathogenic_variants_in_143_CPGs_in_non-clear_cell_RCC_patients
Genes (33): BUB1B, BLM, MUTYH, ERCC1, BRCA1, XRCC3, FAH, XPC, MLH1, PTPN11, SBDS, FH, FANCA, PMS2, MET, BRCA2, NF1, EXT2, FANCC, FANCM, ERCC3, ERCC2, NBN, TSC2, MITF, RECQL4, ATM, CHEK2, LZTR1, FANCG, WRN, FANCD2, NTHL1

Column: mmc2.xlsx-Table_S7-Unnamed_1
Genes (18): ERCC1, FH, SBDS, RUNX1, WRN, FANCM, BARD1, MUTYH, DDX41, FANCA, NBN, NTHL1, PTCH1, RECQL4, RFWD3, FANCC, MITF, ATM

Column: mmc2.xlsx-Table_S8-Supplementary_Table_8_-_Gene-level_burden_analysis_results_for_all_tested_genes_in_clear_cell_RCC
Genes (114): ATM, SDHA, TRIM37, DDX41, PALB2, SPRTN, SDHAF2, SMARCB1, SMARCA4, SOS1, EXT1, DDB2, FANCC, MAP2K1, MPL, FANCM, BARD1, PTEN, RAD51D, CDC73, ERCC1, FH, TSC2, AIP, BLM, BUB1B, MEN1, SH2D1A, EPCAM, XRCC3, FANCE, CYLD, RET, SLX4, PTCH2, NBN, FANCD2, FANCG, NF2, BRIP1, CHEK2, NF1, ERCC3, VHL, SBDS, RECQL4, RB1, RAD51C, RTEL1, NHP2, PTCH1, BRCA2, EGFR, RUNX1, POT1, SDHD, DIS3L2, HNF1A, FANCL, AXIN2, STK11, UROD, ERCC4, HMBS, TERT, MUTYH, BMPR1A, TMEM127, EXT2, CDKN1B, RFWD3, CBL, TGFBR1, NTHL1, ERCC5, BRCA1, MSH2, TINF2, ATR, SDHC, FANCI, LZTR1, FAH, SDHB, WRN, PRF1, FANCF, XPC, MAP2K2, MITF, ERCC2, CDKN2B, BAP1, PTPN11, ABCB11, RECQL, TSHR, MSH6, TP53, APC, POLH, XPA, FANCA, ACD, CDKN2A, SLC25A13, HFE, FLCN, BRAF, MLH1, WT1, MTAP, ETV6, PMS2

Column: mmc2.xlsx-Table_S9-Supplementary_Table_9_-_Gene-level_burden_analysis_results_for_all_tested_genes_in_non-clear_cell_RCC
Genes (114): ERCC1, RECQL4, FANCF, XRCC3, DDB2, TSHR, MLH1, ATR, ERCC2, NF2, SMARCA4, CDKN1B, ATM, HFE, CHEK2, WT1, RUNX1, POLH, SPRTN, MEN1, RAD51D, PTCH2, BRCA1, DIS3L2, XPA, RECQL, TSC2, PTEN, FANCG, PTPN11, BMPR1A, NBN, BRIP1, MTAP, MUTYH, WRN, HMBS, SBDS, XPC, SH2D1A, TRIM37, SDHC, NF1, CDKN2B, BRAF, CDKN2A, UROD, CYLD, SDHA, ERCC4, RFWD3, FLCN, SLC25A13, EGFR, RAD51C, CDC73, LZTR1, BUB1B, FANCC, MSH6, ETV6, PMS2, FANCM, NHP2, DDX41, MAP2K2, PTCH1, TMEM127, TINF2, TERT, FANCA, HNF1A, BARD1, FANCI, MET, RET, POT1, CBL, FANCL, RB1, ABCB11, MITF, APC, FANCE, ERCC5, TGFBR1, FANCD2, AIP, BRCA2, PALB2, PRF1, NTHL1, FAH, BLM, ACD, BAP1, EXT1, MSH2, VHL, EPCAM, MAP2K1, SDHAF2, TP53, SLX4, MPL, STK11, FH, RTEL1, SMARCB1, SDHB, EXT2, SOS1, ERCC3, AXIN2

Column: mmc2.xlsx-Table_S13-Supplementary_Table_13_-_109_putative_rare_germline_cryptic_splicing_variants
Genes (48): NRAS, FANCI, FH, SDHA, DIS3L2, RHBDF2, MEN1, RECQL4, FANCA, SLX4, BLM, DDX41, AIP, POLE, HNF1A, ERCC4, DICER1, ALK, TSC2, RUNX1, POLD1, EXT2, ABCB11, BMPR1A, WRN, MSH2, SDHAF2, TP53, SOS1, LZTR1, TSHR, BARD1, RFWD3, RAD51C, DDB2, ATM, ERCC2, TRIM37, RET, PALB2, MLH1, RAF1, SMARCA4, NF1, TSC1, ERCC3, SETBP1, STK11

Column: mmc2.xlsx-Table_S14-Supplementary_Table_14_-_High-quality_rare_germline_copy_number_variants_CNVs_affecting_CPGs
Genes (14): ERCC2, PMS2, VHL, NBN, EPCAM, SLC25A13, CDKN1C, POLE, ERCC5, DIS3L2, SMAD4, FANCA, FH, SDHA
